Paper: PMC10754897
Gene lists read by software from the paper's tables and supplementary files (Rummagene). Names were converted to human gene symbols, whatever the organism studied; row order is not kept.

Column: mmc2.xlsx-Sheet1-Gene_Symbol
Caption: Multimedia component 2
Genes (353): NLRP1 IL22 CHUK CCND1 IL17A CCL3 F2 IFNGR2 IL13 CD46 PSMB8 MSH6 PLG MEFV ALB IL12RB2 HGF REN PTPN11 TBX21 INAVA CARD9 CEP43 IL4 CLCN5 IL26 ATP7A IGF1R ERCC6 IL10RB APOE ESR1 BAX IL4R SLC34A1 CAV1 ENTPD1 CCN2 CACNA1A SERPINA3 SLC22A5 SMAD7 CRH MEN1 ERAP1 AKT1 PDGFRB ENG GUSB EGF MST1 TGFBR1 ERBB3 ACTB IL23A TCF4 MPO MTHFR COL17A1 ITGA4 PIK3R1 SLC37A4 NOD2 MME UBE4A CALR IL12B CLEC7A SPP1 CFTR CCR5 TNFRSF11B LRP5 GBA1 FOXP3 HLA-DPA1 IL17F LMNA SERPINE1 LRRK2 PLA2G2A ELANE MT-CYB BRAF NGF BRCA1 TNFSF11 IL2RA S100A12 UGT1A1 ICOSLG BGLAP TGFBR2 U2AF1 IL12RB1 ERBB4 IRGM CSF2 IL18 NF1 TEK INS GLI3 HSPA2 RIPK1 MADCAM1 GFAP SERPINA1 SMAD4 LTA NR1H4 FUT2 NKX2-3 HSPD1 IRS1 S100A9 TLR5 STAT3 IKBKB MLH1 SOCS3 MT-CO1 CYP2D6 EZH2 TRAF6 TIMP1 HP NLRP3 SLC9A3 MDM2 NOD1 HLA-G MYC APOB CRP MTR STAT1 IL5 BCL2 PSTPIP1 NDUFA13 VDR CAT PROM1 CYP27A1 DNMT3A FGFR2 SOD1 NOS2 EPO PARK7 PTPN2 CYBA CD40LG BDNF ERBB2 GNAS IL6ST LACC1 EGFR IL6 MMP2 ESR2 IFNG CASP8 HNF4A ACE SLC22A4 RHO IL1RN TTR PLAU HLA-B HLA-DRB1 MUC2 RELA VWF DKK1 CASR ATM XIAP CLDN2 CDH1 IL12A HLA-A IL10 NOTCH1 NFE2L2 CFH IGF1 SP140 TNFSF15 CTNNB1 FLG OCLN TGFB2 PRKN CDKN2A COMT TNFAIP3 MTOR CD4 KRAS SLC11A1 IL18RAP MSH2 HLA-DQB1 IL18BP CTLA4 F5 PTPN22 MAPK1 IRF1 BRCA2 IL7R JUP HRAS SLC6A4 ALOX5 COL7A1 IL2 FN1 THBD ADAM17 CFI TGFB1 S100A8 CDKN1A IGF2 ACP5 MMP3 AGT SLC2A1 IL21 PTGS2 TLR2 GH1 NRAS MIF STAT6 NT5E ITGAM EP300 CEACAM6 HSPB1 CCL5 FGF23 PTH IFNGR1 CXCL8 BMP6 IRF5 RETN IGF2R MVK NFKB1 FAS IL10RA TNF CXCL12 FLT1 CCL2 ABCA1 VEGFA HPRT1 FGFR1 PRODH CCR6 B2M FCGR2A PPARG PTPRC PRTN3 CHI3L1 PIK3CA JAK2 FGF2 IL2RB GHRL CTSD TNFRSF1A APC SI MMP1 EPX HMOX1 SMAD3 ATG16L1 MYO9B TNFRSF1B PTEN RET TP53 IL1B IL23R SERPINC1 CCL11 GUCY2C DSG2 NFKBIA TLR4 ENPP1 MUC1 SRC FCGR3B ABCB1 MAP2K1 BTNL2 FLNA MMP14 LEP CX3CR1 RAF1 MYD88 CXCR4 LRBA ICAM1 DUOX2 RB1 HTR2A FASLG ADIPOQ CD40 NR3C1 RORC TLR3 STAT4 GCG LOX GATA3 ITGB2 IL1R1 CD36 MMP13 DNMT1 TERT TPMT POMC XDH TYK2 TGFB3 IL1A TLR9 DLG5 ADAMTS13 HLA-DQA1 FGFR3 C3 AHR CD209 MMP9 ALK PLA2G6

Column: mmc4.xlsx-Sheet1-Gene_Symbol
Caption: Multimedia component 4
Genes (133): TNFSF12 NHEJ1 CD247 CXCL12 CYBB DOCK2 NFKBIA TAPBP MCM4 IL2RG TAP1 RBCK1 IL12RB1 RAG2 DCLRE1C TPP2 COG7 IKZF1 CD3D CD40 CARD9 POLE CXCR4 LIG4 IL21R MYOC FADD TNFRSF13C BCL10 BCL11B CCR5 LCK ADA2 ARPC1B MS4A1 STAT2 BACH2 IFNG MYH7 CR2 STAT5B PRKDC STIM1 SH2D1A WAS TYK2 IFNGR2 GATA2 CD27 PNP TLR3 ZAP70 FOXP3 CARD11 LRBA RAG1 PTPRC TTC7A TBX1 AK2 FCGR3A IL10 ZBTB24 C11orf65 MAGT1 ORAI1 MALT1 ADA CD3G ATM B2M CTPS1 RORC CD4 PI4KA IRF8 IKBKG CARMIL2 BTK AICDA STK4 JAK3 DNMT3B IFNAR2 ALG2 TFRC NFKB1 TNFRSF13B CORO1A IKBKB IRAK4 IL7R UNG CDCA7 PIK3CD NBN IL12B ISG15 CD40LG FOXN1 CCL5 CD3E PGM3 MTHFD1 CCL3 TNFRSF4 TAP2 CTLA4 IL17RA PIK3R1 STAT1 RIPK1 ICOSLG SP140 TRNT1 CD81 RAC2 IRF7 NFKB2 IL21 CD19 IL2RB IFNGR1 HELLS MYD88 SP110 ICOS DOCK8 SYK IL2RA NFAT5 LAT DOP1A

Column: mmc1.xlsx-Sheet1-Gene_refGene
Caption: Multimedia component 1
Genes (122): PLA2G6 VPS45 CACNA1F AOX1 S100A16 DYRK4 AGAP4 ADAT3 TRMU MAP4K3 MFF ENTPD2 HSPBP1 ZNF600 ENAH CREBBP INTS1 PNPLA7 CRNKL1 SLC12A7 PDE11A TCF15 ZNF333 ESPN PABPC3 ABCB5 FBXO16 NT5M OLFML2A LMBR1L TNFRSF13B PTPRF GRID1 COL4A2 ARAP2 PSPH BICRAL TRPV2 FIBCD1 JPH2 ATF7IP2 CELSR3 TIE1 SP100 TGM2 ADGRG4 GBP1 UPK3BL2 RNLS BFSP2 BHLHE23 SALL3 IFT74 ROS1 CHRNA6 MYBBP1A KIAA1143 SOX9 ZNF732 YBX3 CNTN4 CD93 HEPHL1 RIN3 ARHGEF7 MDC1 NUCLEOLIN BAIAP2 PER1 DOCK4 CSPG4 ZSWIM5 CHRNE GGA2 COL6A3 HAPLN3 CACNA2D4 SCN10A CPOX SLC8A3 TAS1R3 PRDM16 OR2L8 AGAP3 PCDHA8 BLTP2 TMEM161B FGF12 COL7A1 KANK1 MEIS3 CHRNA7 FILIP1L FLT4 MAPKBP1 DYNC2H1 NHS NHSL1 ANP32B KIF5B OBSCN RPL19 ACCSL TMEM184C RNF111 KLHL25 MITD1 IL10RA HYOU1 PLEKHG3 PRRC2A XRRA1 LRRC37A3 HPS6 VRK3 NOD2 LMTK3 BRMS1L ITGB5 MVD IQGAP3 TECTA

Column: mmc3.xlsx-Sheet1-Gene_Symbol
Caption: Multimedia component 3
Genes (160): CEACAM5 PIGR DAPK2 HKDC1 H3C10 SIM2 CEACAM7 OVOL2 GCNT3 EVX1 CEACAM1 TFF3 MUC3A HOXB8 VIL1 FERMT1 MT1A CMTM8 COL8A2 MYO7B GOLIM4 ARHGAP25 DMBT1 LGALS4 SLC44A3 CDX1 MUC13 NOS2 SLC17A4 ZG16 RSPO1 GMDS R3HDML A2ML1 EPHB3 BTNL8 MNX1 CDX2 MST1R MUC2 CCL20 PSEN1 IHH SLC9A2 DPEP1 WNK4 OLFM4 HAVCR1 SLC12A2 IL36G LEFTY1 IL36R MUC17 AQP8 DNMT3A SATB2 METTL27 RNF186 USH1C MUC5B CLDN2 TRIM15 CLRN3 AKR7A3 ERN2 HEPH TSPAN1 SZT2 MUC4 ST14 TRIM31 BCL2L15 GUCY2C FANCB KCNQ1 ETV3 XKR9 PKP2 TRIM7 ADAMTS13 MYH14 PROM2 GPR15LG HNF4A TMPRSS4 SGK2 AXIN2 TMC5 MYO1A HOXA9 REN TMEM92 CST1 EDAR FCGBP MEP1A ZNF564 CYP2S1 OR2A4 HOXB9 ANO9 GPA33 MUC12 TMEM45B PLEKHG6 GRM8 SLC67A1 KRT37 BAIAP2L2 CFTR CEACAM6 SLC26A3 BMP4 KRT20 MLXIPL PPP1R14D TMPRSS3 MISP FOXA3 CDHR5 POU2F3 TPSG1 SENP5 MUC3B TRPM5 TMEM54 CDH17 RAB20 PLPP2 CORIN ANXA13 STEAP2 REG4 FXYD3 TNFRSF10B SLC35E2B LRP4 DUOX2 RNF43 IL22RA1 SLC5A1 CLCA1 KRT32 FREM2 GPR35 B3GNT3 CLCA4 APOBEC1 CLDN3 PTPRH GPX2 KCNH8 ASCL2 POF1B HOXB6 ATXN7 FUT3 FAM3D SLC6A20 LIPH
